Paper: PMC8603834
Source: Rummagene, which extracts columns of genes from supplementary tables. Genes are given as human symbols even where the study used another organism, and not in the table's order.

Column: peerj-09-12467-s001.docx-2-DIO3
Caption: = 0.967, P53(R =−0.037, P = 0.685), EGFR(R = 0.027, P = 0.774) in **Table S1**  Supplemental Tables  Click here for additional data file
Genes (201): ACTL6B, ADCY8, ADIPOQ, AFP, AHSG, ALK, AMY2A, APOA1, APOA4, APOB, APOF, ARX, ATP2B3, BPIFA1, BPIFB1, BPIFB2, BRINP3, CACNA1S, CACNG6, CACNG7, CALCB, CBLN4, CDH22, CELA2A, CER1, CHGB, CHRNA4, CHRND, CIB4, CLDN19, CLDN6, CNTNAP4, CPA1, CPB1, CRP, CT45A1, CTRB1, CTRB2, CYP1A1, CYP2A7, DCT, DLK1, DMBT1, DPPA4, DPYSL5, DSPP, EEF1A2, ENPP7, EPHA7, EPHA8, EPHB6, EYA1, FAM133A, FBXO40, FEZF2, FGL1, FLG2, FOXN4, FUT9, GALNT14, GALP, GJD3, GP2, GPR12, GPR25, GPR50, GPR52, GPR83, GRID2, GSX1, GTSF1, GUCA2B, H1-5, H2AC12, H2AC13, H2AC14, H2AC16, H2AC4, H2BC3, H3C1, H3C11, H3C3, H3C7, H4C12, H4C13, H4C6, HABP2, HBA1, HBE1, HBG2, HBZ, HCN4, HEMGN, HRH3, IL36B, KCNC2, KCNJ4, KCNN1, KRT31, KRT38, KRT40, KRT84, KRTAP4-6, LEP, LHX1, LHX3, LIN28A, LIPC, LIPF, LRP1B, LYPD2, MAGEA1, MAGEA10, MAGEC2, MESP1, MGAT5B, MLN, MMD2, MMP8, MUC16, MUC6, MUC7, NCAN, NEUROD2, NEUROD4, NKX6-2, NLRP5, NMUR2, NR0B1, NR5A1, NXF3, ORM1, PAX4, PCSK1N, PCSK2, PGC, PNLDC1, PNLIP, PNMT, PPP1R17, PRB1, PRB4, PRR9, PTH2R, REG1A, REG1B, REG3A, REG3G, RHAG, RNF17, RSPO2, RSPO4, SAGE1, SCG3, SCGB3A2, SCN1A, SERPINA11, SEZ6, SFTPA1, SFTPC, SH3GL3, SHISA7, SLC1A6, SLC32A1, SLC34A2, SLC4A10, SLC5A5, SLC7A9, SLITRK1, SOAT2, SPATA21, SPINK4, SPRR2E, SPRR2F, SPRR2G, SPRR3, SSX1, SSX5, TBR1, TCHH, TEX101, TF, TFAP2B, TFAP2D, TLX3, TMEM160, TMEM213, TMPRSS15, TRARG1, TRIM72, TRPM1, TTC36, TTR, TYR, UGT2B10, UTS2B, VCX, XKR7, ZAR1, ZIC1, ZIC4
